Paper: PMC6882793
Source: Rummagene, which extracts columns of genes from supplementary tables. Genes are given as human symbols even where the study used another organism, and not in the table's order.

Column: 41598_2019_Article_54313.nxml--Unnamed_0
Caption: protein concentrations of TNFα, IL6, IL1β, MCP1, IL4, IL10, IFNγ, IL13, IL5, sCD40L, Flt3L, IL**2**  Cytokine concentrations (pg/ml) in the bronchoalveolar lavage fluidTNFαIL6IL1βMCP1IL4IL10IFNγIL13IL5sCD40LFlt3LIL2IFNα2
Genes (7): CCL2, IL10, IL13, IL2, IL4, IL5, IL6
